Source: Rummagene, which extracts columns of genes from supplementary tables. Genes are given as human symbols even where the study used another organism, and not in the table's order.

Genes (14): WDR26, MYH3, IRF6, EFTUD2, COL2A1, NEDD4L, ANKRD11, ZC4H2, SATB2, MEIS2, MED13L, KMT2D, KAT6B, PRKCI
Column: nihpp-2025.03.03.25323233v1.nxml-Table_1-Gene

Genes (1008): RFC5, ABCC12, PXYLP1, TMEM139, H3-3A, SKIC3, HSPA1L, SCAF4, ANKRD17, PDZD7, PXDNL, SMC5, BRSK2, LRWD1, PPP6C, NAA25, TNKS, MAB21L2, TRPC4AP, SLC26A6, ZNF77, CCDC34, ETV3, INTS1, EIF4A2, SEC24B, BLM, POPDC3, RPL5, ARAP1, EXOSC5, FRRS1L, CSMD1, SP3, CACNA1G, CPED1, SPATA31D1, IFT140, FANCD2, PRKDC, NPEPPS, USH1C, TDRD15, ZBTB47, EXD3, CABIN1, PPP2R5D, PLEC, DSC2, MCOLN1, KDM4C, PCGF1, NIPBL, LILRA1, PLXNA2, SUGP2, PTPRB, CNGB1, ABCA13, SNAPC5, HIPK2, TPP1, ANKRD28, BBS9, ADGRE5, DDX27, TGFBR2, PCDHA4, HERC5, FMNL3, U2AF1, CFAP46, PRDM13, RFX8, ZC3H18, ALK, CYP27C1, ZNF397, GPRIN2, RAI1, SCAF8, GOT2, PSMD13, ZC4H2, DNAH11, U2AF2, TACC2, TXNRD2, AKAP8L, ALB, FBXO11, DOCK1, FXR1, CDKL5, PUF60, DYRK1A, KPNA1, FIBP, ATF7IP, PCDHA1, TMEM132D, DAXX, ZFYVE26, WDR47, RESF1, SETD6, UNC5C, G6PC3, EPB41L5, VRK2, EFTUD2, ATP13A4, MGA, NLRP10, TTC22, EBF3, SPG7, COL17A1, CERS6, CCDC15, RIPOR3, IPO8, MYH3, SERPINA12, ZNF460, BCOR, FCGRT, JAG2, TPRG1L, A1BG, SPATA20, CEP162, LBR, SEMA5B, EMILIN2, RFX1, CDHR5, COL24A1, INVS, RBX1, RNF39, CHD1, CEP126, ZNF385C, HOMER2, AK9, ECT2L, RAPGEF1, MPL, DCST1, HNRNPK, H4C3, SPHKAP, SNX1, KIDINS220, MKNK1, MYO7B, PC, TMCC2, SLC18A1, PARP16, TKFC, SWAP70, TMEM63B, ETV1, IRS1, STAMBP, PLXNB2, TIAL1, ELAVL3, SOX11, POLR2A, IWS1, TCAIM, DNAH5, NUP98, IL22RA1, IFT80, KIF5B, TMPRSS11D, FMOD, SAP130, MSI1, TRMT44, CACNA1H, MYCBPAP, SNAI1, TRAF7, TICRR, POLR2B, RPRD1A, THBS2, HHLA1, TNFRSF6B, SARDH, ARF4, PSMC3, GIGYF2, ADCY8, RLF, SETBP1, UBN2, IMPG1, CCDC106, BCAR3, SRPK1, NPAS4, ADAMTS4, NOX5, FOXP1, EML2, SCAF11, CARMIL2, EHMT1, LMLN, NOTCH2, CDHR3, LAMB1, NUDT7, PRRC2C, SNX13, MMP17, RBBP6, SMURF2, SYTL2, IKZF1, CHD4, BARHL2, LIFR, TXLNA, ANGPTL7, SOX17, NUTM1, RPL12, SH3GL1, SLC6A19, MVP, SLC5A9, CABP4, MAX, NCOR1, NIBAN2, SPATA31H1, TUBB4A, PEG3, NOP56, PRICKLE1, ZNF507, CLTC, MIB1, KNDC1, FAM3C, SH2D5, PRRC2B, SPEG, MEX3C, FBXL3, ANXA10, EYA1, CTCF, KIAA1549L, ZNF256, SNX8, ARHGAP20, SREK1, E2F8, RAB24, KAZN, LTBP2, CDC5L, TMED5, PRDM16, EXT2, TAPBP, PIK3CA, DEFB118, DBN1, TET3, MN1, BRPF1, NPFFR1, RBM10, SAMD4B, CYSLTR2, CAMSAP2, ANKRD26, GOLGA1, CTSZ, CFAP299, SLC2A9, HIC2, AK3, OR5T1, OSGEPL1, FZD9, PATJ, CDKN2AIP, TBC1D22B, WDR81, ZNF503, LRRC73, GPR150, OLFM1, POLR1F, SOX18, ZNF425, NEK7, SNRPB, ULK1, ZBTB11, KRTAP13-3, DISP3, RGS3, TLR5, SPPL2C, ACADL, GNB2, EPHB3, MACF1, TLR6, KCNK3, SNX32, IGFN1, UPB1, DENND1A, ATOSB, SEMA3G, VXN, ATP4A, TBXAS1, YIF1A, C1RL, PGM2, H1-5, TSPAN15, TEX2, RNF123, ACSM1, ARHGDIG, FGFR3, LARGE1, CYBC1, CHD1L, PTPRF, PSG8, DYNC2LI1, MYO15A, AHNAK2, SLC22A1, ZNF765, CPHXL, HSPA2, SCAP, NUMBL, ABRA, FBXO43, ADNP, RAPGEF3, MROH9, HCN4, URB1, SEMA4F, TANC2, CTU2, DCAF15, CASP10, ACTL6A, CDH26, PAX8, DCAF4, ESS2, IRF6, RBMS1, WDR62, EGFL7, SGTB, SPECC1L, PWP1, NEK8, SRPRB, AURKA, PIGO, IGF2R, CTNND1, C5, FCGBP, CLK3, ROR1, DYNC1H1, CASP4, PERM1, EBF2, ANKS1B, ABL2, TDRD12, DVL1, RPS6, CHIT1, OR4X1, BRCA2, SLIT1, ABCC6, KIAA1614, SMC3, RALGAPA1, PER1, SSBP3, NRF1, MYRIP, GCN1, FOXD2, RNF10, EGF, AAK1, ANKRD36, NUCB2, AMOTL1, SIRPG, SND1, DMRT1, TRAPPC12, BCS1L, SSH1, MYO5C, CMYA5, DYNC1I2, FIMP1, GRIN2A, MYO1E, URB2, FHIP1A, THADA, FNDC7, SIRPA, IFT122, ADGRA3, CBL, RNF208, SOS2, POLR1B, BRIP1, ARPC1B, TEK, STK40, PPP2R1A, IRGC, BBS10, UNC79, HOXC4, ZNF608, HFE, SLC30A6, ZGRF1, MARK2, NUP88, DNMBP, TMEM205, BOP1, ACOT12, EEIG1, ACTB, LONP2, ECE1, OTOA, SMC1A, HEG1, KRT36, SLC35G5, ALMS1, PRR14L, KRT27, DHX34, BAHD1, DHX58, LTA, EP400, CORIN, DENND4B, CDH11, ZC2HC1B, MCOLN2, PYGM, CPNE7, TLL1, MAEL, LRATD1, MUC4, REEP3, HUWE1, MED13L, MEIS2, KRT40, PAPPA, KDM5C, RTN4RL1, C8orf76, CCDC141, PTCH1, PBX1, KREMEN1, RP1, POMT2, SLC22A2, STPG3, OSR1, PLEKHM3, SGSM2, CTSD, KIAA1755, RPUSD1, BIRC6, VWA3B, PPM1J, SOX5, MTRF1, BIVM-ERCC5, C2orf69, OR2A14, LLGL2, SIN3B, SLC7A14, SNIP1, SERPINA1, XTBD1, RAPH1, PKHD1L1, ACO1, RPS2, RMDN2, TAF2, SMAD4, HSH2D, HEPH, HSD17B14, ECM2, TRIM15, TNFRSF8, PLK4, MDN1, DAPK3, LRTM2, BAZ1B, OR2V2, INSRR, GCKR, MBD3, IGSF9B, EFCAB12, FRY, ADARB2, FGF18, NEUROG2, STAG2, NLRP6, CPSF1, SIN3A, NEB, YY1, LONP1, LIN7C, JPH3, MED24, CHD3, VAMP7, H2AC15, SIGIRR, THAP3, ERI1, WDR74, APOL4, CTNNA1, ATG2A, WDR5, KDM5A, PLD2, PCDHAC1, CCDC88A, CHD7, PPFIA3, CARMIL1, RANBP17, REXO1, COL5A3, AGBL2, ACAP3, ARID1A, UNC13A, NONO, NOL11, IGFBP6, YBX1, YTHDF3, RNF111, LAS1L, ZC3H11A, RPUSD4, IPO9, ACTN3, FHDC1, PRKCI, MICAL2, ANKRD13B, SFR1, KIF7, LAMA4, SIKE1, EPHB4, ZNF844, FBN2, PSD, SNF8, RYR1, SOCS5, FBL, STXBP5, SEC16A, ZBED3, GALNT18, EHMT2, TACR1, COL2A1, PLA2G3, MED12, ZBED4, LPP, SLC25A41, BCL2L1, FAM76B, SH3BP1, ATXN7L3, JOSD1, NBEAL2, NECTIN3, SCAMP2, PRTG, GLUD2, DNAH14, GRM7, ESPL1, FOXR1, CAMK2G, ACLY, C8B, PIK3C2B, BMP1, COX7A2L, GATA5, CFAP61, PI4K2B, ABCD3, SEMA7A, ZNF319, SLC9A2, EEA1, SPTA1, MARCHF7, OXA1L, TANC1, TM9SF3, MGAT5, FSIP2, PHF21B, DOC2A, MUC17, RBM47, OCA2, ARL9, THSD7A, OSBPL9, TRPM5, SLC4A1, RERE, CAD, FAT1, ZNF106, TFRC, LAMA1, TECTA, SPATA13, BUB1, MYH6, HFM1, CASKIN2, TPRG1, PKN1, WDR46, ASAP1, MYO9A, SAMD4A, PTPN7, CFAP251, LILRB1, PTPRU, NACAD, KCNIP1, CDH2, TLN2, KIAA1143, TAS2R19, CUL7, HGFAC, NLGN2, SF3B4, ARHGAP24, POLE, POFUT2, ATP6V1A, GAD2, PYCR2, DNAJC10, TDRD6, BHLHE40, ZMYND11, BCKDK, WIZ, PDE6B, RUSF1, WDR90, BAZ2B, ZBTB21, MEST, RPRD2, SP6, TAS2R41, ZNF782, SLC6A2, AP2M1, MCM5, LZTR1, CSNK2B, SBNO2, SEPTIN2, AMER2, GTSE1, WDR26, DCLRE1B, COL4A2, ULK3, SLC5A8, E2F6, HK2, ASTN2, ZMYM4, HDAC8, FAM131A, HIPK3, STARD9, TIGD1, ABCA2, TBC1D32, VSNL1, ASPDH, ZNF287, GALNTL6, KDM6B, ZNF365, TCF12, SYNE1, NLRP1, AUTS2, PHIP, PDP2, EDIL3, MOB1B, SKOR1, SPACDR, JADE1, UTF1, BCL9L, NOS1, CRISPLD2, YPEL5, PPP1R21, DEPDC5, UBE2S, ZNF732, SKIL, DISP1, PARP6, ZC3H7B, BDP1, DNAAF5, PANX1, HEATR1, HIF3A, SDR42E2, PLD3, IGSF6, OR6C75, MMRN2, EVX1, ZZEF1, ZNF518B, ZNF600, ITPRID2, AKR1C1, PIK3AP1, TMEM260, KMT2A, ACTR8, FZD8, POLM, CRYAA, GEM, TSHZ3, WDFY3, SUPT16H, PITRM1, DCHS1, RNF144A, PATZ1, FLNB, PIK3CG, LRRC49, ABCF1, ESYT1, F7, YTHDF1, CNOT12, RHPN1, THBS3, NHERF2, ZNF655, SVEP1, VAT1, TRIM27, NEDD4L, DKKL1, RAB31, DERPC, XPR1, MMP14, USP9X, TTC29, FPR2, BSN, NUBP2, H2AC1, ADHFE1, SLC25A23, UBL3, KIAA1217, KMT2D, TFIP11, INPPL1, ATXN1, CCDC86, DLG2, NKIRAS1, MMP9, HOXD8, TRIM47, RNF213, AQP8, UTRN, CASS4, ANKRD11, SMC6, CRYZ, TSPAN33, FAM114A2, RAD51, TOE1, ITGB4, PRUNE2, ZNF346, CAPG, ACD, SNCAIP, SLC49A4, MCF2L, AP5Z1, MECOM, DDIAS, R3HCC1L, PADI1, SOS1, TTN, TCOF1, CREBBP, PIK3R6, H6PD, CAMTA1, HEATR5B, VEZF1, CELSR1, GRIN1, B4GALT7, OBSCN, UBAP2L, C11orf65, NAV3, HDAC9, GAL3ST4, ZNF418, ZMYND8, KAT6B, GLI2, MUC16, OFD1, PCBP1, CEP192, SF1, ABCA1, CILP2, TAF5L, GIGYF1, UMODL1, PPP4R3A, KCNMA1, SMARCB1, ANKRD37, ZSCAN12, AGFG2, IFNA5, HPSE, HK1, TUT7, DST, FSD1L, CYP4F3, TTC21B, PIEZO2, OXCT1, GCC2, ABL1, TPD52L3, ZNF469, KCNJ15, PRR12, ADAMTSL4, ZNF638, CACNA1E, SATB2, LCA5, SPG11, DCAF12L2, P2RX5, NBR1, CCNF, USP24, PLEKHM2, MEN1, SLC1A2, TRIM7, COL6A2, KRT71, TRPM8, SERPINB3, NFRKB, COL11A1, CCDC88C, SLC25A35, MIPOL1, LRFN3, PGLYRP4, DENND4C, PREP, CACNA1D, TMEM37, MIDN, FBXO8, NEIL1, PARD3, KLK3, BRD10, OR5K2, GPR146, MVD, HDAC7, FBXO32, GRHL3, HIVEP1, TIMP2, MCU, HUS1, DGCR8, LRRIQ1, CCDC136, KIF21A, ZFHX4, TAF4, TRPM7, TGFBR1, PGD, PIAS1, VPS50, CDV3, DRC3, HBS1L, ANKRD24, SLC4A4, CACNB1, CLRN2, TESMIN, MAF, TTC6, ANKRD44, PRMT9, DACT1, CDKN1C, EIF3A, REG4, INPP4A, PNPLA2, ZNF175, SFTPA2, SIK3
Column: media-1.xlsx-ST3-Unnamed_5

Genes (1005): ADHFE1, MED12, KIF5B, ARF4, ZNF518B, TPRG1L, NBEAL2, OLFM1, TBXAS1, PERM1, FGFR3, PSG8, ABCD3, SGSM2, ATP6V1A, DOCK1, YPEL5, SAP130, POLM, EEA1, MUC17, GOLGA1, ZC4H2, U2AF2, TTC21B, RAPH1, PTCH1, FCGBP, ZNF732, FBXO11, ABL1, TRIM15, SETBP1, PSD, COL5A3, ZNF638, SMC5, ELAVL3, CHD4, MUC16, TCAIM, HPSE, GTSE1, TDRD12, DEFB118, MIDN, POLR1F, KRT36, INPP4A, ZMYND8, GRIN2A, ACLY, LLGL2, ZNF503, IMPG1, TGFBR2, UNC5C, SKIL, SPATA20, CCDC15, ABRA, TSPAN33, JOSD1, ZNF418, SPEG, GLI2, SF1, HFE, SUPT16H, INVS, FZD9, CHD7, ADGRA3, THAP3, DLG2, PRDM16, H6PD, MEST, ABCA13, LAMA4, USH1C, GAD2, DERPC, PDZD7, PXDNL, ARHGDIG, NFRKB, NLRP10, PIK3AP1, RPUSD4, NRF1, PIK3C2B, THSD7A, INSRR, KCNK3, ANKRD13B, KLK3, BCS1L, DEPDC5, HERC5, GIGYF1, FBXO8, MICAL2, FGF18, ANKRD11, MMP17, ACSM1, LONP2, TDRD6, DCAF12L2, MED13L, RTN4RL1, SEMA7A, ERI1, PEG3, NUDT7, G6PC3, PPFIA3, CBL, C8B, BCL2L1, DKKL1, IL22RA1, TNKS, SKOR1, HIF3A, RMDN2, NPFFR1, RFC5, SLC1A2, ROR1, TPP1, PANX1, RNF111, RALGAPA1, CHIT1, ACTB, TRAF7, EGFL7, OXCT1, ARHGAP20, EHMT1, COL11A1, ZBTB47, PTPRU, CNOT12, PTPRF, RNF144A, THADA, CFAP251, SUGP2, TRPM5, KDM6B, U2AF1, MAF, LPP, CARMIL1, PRMT9, ACTR8, FRRS1L, LRWD1, H4C3, RNF10, EDIL3, SND1, LILRA1, PPP4R3A, PER1, NHERF2, HFM1, OR4X1, DNAH11, DMRT1, COL4A2, RPL12, TRAPPC12, ZNF425, ABCC12, MPL, EXT2, ADCY8, TFIP11, ETV1, ECM2, SLC26A6, ASPDH, EEIG1, WDR46, ABCA1, BBS10, SOX18, MN1, ASAP1, SLC5A8, WDR47, AP5Z1, SH3GL1, CDKN2AIP, SMARCB1, RP1, TMCC2, DAXX, BRCA2, MGA, KREMEN1, PATJ, TMPRSS11D, CMYA5, CDKL5, SFTPA2, JPH3, RGS3, SERPINB3, CCDC86, PYGM, PREP, DGCR8, SEMA4F, OBSCN, DVL1, OR5T1, REG4, SLIT1, TTN, PWP1, UTF1, NOP56, DENND1A, PKHD1L1, ANKRD28, ZNF77, DDX27, KIAA1755, EP400, TAS2R19, AMER2, PTPN7, DNAH5, CTSZ, ZNF287, DST, SCAP, VAMP7, NUP88, CDV3, SNX13, KCNMA1, ZNF106, CELSR1, HUWE1, DCST1, HEATR5B, MCM5, DYNC2LI1, CACNA1D, KDM5C, LRRC73, MCU, TMEM63B, AK9, HGFAC, TRIM7, MGAT5, CTCF, AAK1, NEDD4L, DDIAS, BIRC6, NIPBL, ACD, ZZEF1, KAT6B, PRDM13, NLRP6, MEN1, AP2M1, OR5K2, JAG2, RFX8, PIAS1, ECT2L, EHMT2, IKZF1, IFT140, SFR1, IFT122, SIK3, MVD, MYO9A, PDE6B, RAPGEF3, MYO15A, WDR74, ACTL6A, TLL1, LRTM2, NEK8, F7, DRC3, LZTR1, POPDC3, NUCB2, DCLRE1B, RBBP6, HIPK2, RNF208, RBX1, ZC3H11A, THBS2, DCHS1, TESMIN, CREBBP, SEMA5B, HOXD8, KMT2A, SMURF2, CLTC, SATB2, HK1, SH2D5, SERPINA1, SMC3, DISP3, FZD8, SP6, EGF, POLE, VRK2, HIPK3, SRPK1, CUL7, CCDC106, NOTCH2, MCF2L, LIFR, KIAA1614, CYP27C1, GLUD2, ZC3H18, MARK2, BMP1, PARP6, PPP1R21, PRR12, RYR1, LRATD1, CYP4F3, SKIC3, PUF60, LRRIQ1, AQP8, C8orf76, MACF1, UTRN, PIK3CG, RAB24, CTNND1, RPRD1A, PGD, BARHL2, MYO7B, SLC4A1, MIB1, SIGIRR, AGFG2, RBMS1, TAF5L, LAMB1, KIAA1143, POMT2, LRFN3, TET3, PRRC2B, PRICKLE1, SNIP1, TLN2, ZSCAN12, FXR1, UNC79, SIRPA, COL17A1, CACNA1E, RPS2, CEP162, TNFRSF6B, PLA2G3, ZNF600, PPP6C, ANKS1B, ZBED4, ADNP, CEP192, DCAF4, NAA25, SLC4A4, CFAP46, TSHZ3, HSH2D, BLM, AGBL2, TNFRSF8, TEK, SOX11, SPG11, SNCAIP, YBX1, LTA, ARHGAP24, TIMP2, PCGF1, BRIP1, SLC35G5, FIBP, SYTL2, GAL3ST4, SAMD4A, ZC2HC1B, ZBTB21, ZNF507, CDH2, UBN2, UPB1, RHPN1, GPRIN2, CASP10, TLR5, TMEM37, YIF1A, SLC7A14, GCKR, XPR1, PLD3, IFT80, TLR6, GNB2, BRD10, ECE1, RFX1, MCOLN2, ZBTB11, IRS1, PGLYRP4, DSC2, FMOD, NONO, UBL3, MTRF1, NLRP1, STXBP5, CSNK2B, SLC5A9, RNF39, IRF6, YTHDF3, H2AC15, CDHR3, FOXR1, KRT27, VWA3B, HSPA1L, RAPGEF1, CDKN1C, NECTIN3, C11orf65, ZNF460, MYO1E, RBM10, SMC6, DNMBP, KCNJ15, ABCA2, ATF7IP, TANC2, OSBPL9, SLC25A35, ACOT12, MYH6, KAZN, LMLN, CLK3, CDC5L, ANXA10, INTS1, PLEC, HSPA2, SPPL2C, LIN7C, PYCR2, ATXN1, SEC24B, FAM131A, FLNB, SIN3A, SLC25A23, LAMA1, POLR1B, EIF4A2, UBE2S, MMRN2, SLC2A9, HEATR1, FBN2, IRGC, SLC6A2, CRYAA, ZFYVE26, THBS3, VPS50, EML2, ZNF655, DBN1, BRPF1, SIRPG, TCOF1, MYO5C, MED24, EYA1, PLD2, SNAPC5, STARD9, FHDC1, MIPOL1, USP9X, BCAR3, BUB1, TOE1, RPS6, DNAAF5, RAD51, SCAF4, TXLNA, MYCBPAP, HHLA1, ARAP1, EXD3, BAHD1, PIGO, TTC22, ULK3, TECTA, SLC49A4, PC, TACR1, NUBP2, ANKRD44, SPG7, CAD, PRKDC, KIDINS220, YTHDF1, PPP2R1A, SLC30A6, FBXO32, ATXN7L3, AK3, SPECC1L, RBM47, GCC2, OSR1, LTBP2, SNX8, CAMSAP2, HDAC9, ARID1A, SNX32, CCDC141, OSGEPL1, CACNB1, KIF7, B4GALT7, TICRR, OXA1L, URB1, RPRD2, RESF1, PAX8, ZNF782, CAPG, SP3, RAI1, CABP4, TRPC4AP, PRTG, STAG2, ZMYM4, GEM, SREK1, EVX1, HK2, SRPRB, NACAD, CHD1L, BIVM-ERCC5, ZNF608, KRT40, ANKRD26, MUC4, TPD52L3, AKR1C1, CCDC88C, DOC2A, CEP126, IWS1, KPNA1, SOS1, TFRC, WDR26, FAM3C, NAV3, CLRN2, IFNA5, TDRD15, MDN1, DCAF15, XTBD1, VSNL1, VEZF1, SH3BP1, USP24, SCAF11, HDAC8, SCAMP2, TAF2, OTOA, CYBC1, PRUNE2, SOS2, PGM2, BOP1, CASS4, SSBP3, BCOR, DENND4C, MROH9, ACADL, JADE1, MOB1B, PKN1, KRT71, IGSF9B, KCNIP1, SWAP70, TTC29, ZNF256, TACC2, PAPPA, REEP3, PIK3CA, BCKDK, ADARB2, CAMK2G, ACO1, CDH11, CDHR5, BAZ2B, RNF213, LRRC49, TAF4, DYRK1A, CTNNA1, SLC22A1, UMODL1, SPATA31H1, ARPC1B, ETV3, ADAMTSL4, SNX1, NUTM1, PLK4, CCDC136, MBD3, EFTUD2, HIVEP1, GALNTL6, CFAP61, PSMC3, SPHKAP, C1RL, SPATA13, BBS9, YY1, ZGRF1, SETD6, PLEKHM3, CPSF1, WIZ, POFUT2, FAM76B, CRYZ, MSI1, SPACDR, RUSF1, ALMS1, KRTAP13-3, NUP98, ZC3H7B, PLEKHM2, PPM1J, ZNF469, RLF, PRKCI, ABCF1, TM9SF3, GPR146, CERS6, NUMBL, SNF8, BSN, DNAH14, TAPBP, KDM5A, MKNK1, TMEM132D, C2orf69, EIF3A, NOL11, RAB31, SSH1, PSMD13, SYNE1, SOX17, COL2A1, DHX34, OFD1, RPUSD1, IPO8, ANGPTL7, FOXD2, TIGD1, SPTA1, ESYT1, NEB, SVEP1, ABCC6, P2RX5, ESPL1, IGFBP6, ATP4A, SNAI1, REXO1, H3-3A, ZNF385C, PLXNB2, AHNAK2, GRHL3, CDH26, GALNT18, STAMBP, NBR1, ZNF765, CSMD1, POLR2A, CASKIN2, CPED1, SIKE1, TAS2R41, MMP9, TRIM47, TTC6, PRRC2C, LARGE1, WDR81, CHD3, TMEM260, AURKA, TKFC, CFAP299, BAZ1B, COL6A2, ANKRD24, LILRB1, TIAL1, FMNL3, PARP16, HSD17B14, SERPINA12, TANC1, CHD1, UNC13A, CACNA1G, UBAP2L, SDR42E2, A1BG, TCF12, COX7A2L, BDP1, COL24A1, FSD1L, DACT1, GOT2, PATZ1, ANKRD37, PHIP, LAS1L, HNRNPK, CACNA1H, PCBP1, PADI1, NPEPPS, RANBP17, TPRG1, TBC1D22B, EXOSC5, STK40, ARL9, OCA2, WDR90, TMED5, ZNF397, HCN4, BCL9L, CRISPLD2, GATA5, OR2A14, ULK1, SCAF8, NOS1, IGSF6, CPHXL, GPR150, ACAP3, MMP14, FSIP2, FRY, EBF2, SIN3B, FAM114A2, TRIM27, GRM7, MVP, SLC22A2, SLC25A41, PI4K2B, AMOTL1, HOMER2, CARMIL2, NLGN2, DNAJC10, NKIRAS1, EBF3, ITPRID2, FIMP1, CNGB1, DHX58, CTSD, TEX2, LBR, BRSK2, PCDHA1, ANKRD36, MAB21L2, CCNF, GIGYF2, AKAP8L, FBXO43, SLC18A1, DYNC1I2, PIK3R6, SARDH, TRPM7, MAEL, NOX5, OR2V2, ALB, DISP1, SGTB, ATG2A, CTU2, VAT1, SMC1A, URB2, ADAMTS4, PIEZO2, VXN, SPATA31D1, LCA5, WDFY3, MECOM, FANCD2, SBNO2, MEIS2, SMAD4, NCOR1, ZMYND11, PCDHA4, FOXP1, WDR62, MYRIP, NEIL1, ANKRD17, PCDHAC1, MEX3C, MCOLN1, NIBAN2, ASTN2, PHF21B, CASP4, FAT1, HOXC4, TBC1D32, TXNRD2, SF3B4, KIF21A, PXYLP1, ACTN3, TMEM205, PTPRB, DYNC1H1, NEUROG2, H2AC1, TRMT44, NPAS4, TUT7, CCDC88A, DAPK3, ESS2, PDP2, ZNF844, SLC9A2, FNDC7, POLR2B, CYSLTR2, IGFN1, GCN1, EFCAB12, RERE, H1-5, TMEM139, ZNF365, TSPAN15, ZNF346, INPPL1, RIPOR3, E2F6, ITGB4, ZNF319, EPB41L5, ALK, C5, MAX, HDAC7, PNPLA2, APOL4, CORIN, PBX1, KIAA1549L, SEC16A, BHLHE40, WDR5, KIAA1217, FHIP1A, SEMA3G, MYH3, SOX5, ZNF175, DENND4B, PLXNA2, ABL2, IGF2R, PRR14L, R3HCC1L, HEPH, STPG3, ZBED3, SNRPB, SAMD4B, PPP2R5D, TGFBR1, AUTS2, KMT2D, GRIN1, TRPM8, CABIN1, FCGRT, PITRM1, ZFHX4, EMILIN2, E2F8, KDM4C, LONP1, RPL5, RNF123, CAMTA1, EPHB4, CPNE7, HUS1, HBS1L, FBL, SOCS5, PARD3, ATP13A4, HIC2, IPO9, HEG1, KNDC1, CILP2, ATOSB, FPR2, OR6C75, CCDC34, SLC6A19, FBXL3, TUBB4A, EPHB3, NEK7
Column: media-1.xlsx-ST3-Unnamed_6

Genes (773): GAL3ST4, NOTCH2, DYRK1A, AK9, MN1, ZNF638, SIN3B, LILRB1, CEP192, NOX5, DNAH14, EHMT1, TMPRSS11D, AMOTL1, TDRD6, MMP17, NPEPPS, DYNC1I2, DNAAF5, NLRP1, DRC3, VRK2, NLGN2, PARP6, HBS1L, IFT80, PCDHA4, STXBP5, NLRP6, FSD1L, SLC22A1, LARGE1, ACD, OSBPL9, ERI1, STARD9, SF1, IFT122, BAZ2B, ETV1, RBM47, HK1, HIPK3, TNFRSF6B, SP6, DDX27, PRDM13, PHIP, ARHGAP20, DNMBP, HOMER2, ANKRD37, NHERF2, SLC30A6, GLUD2, SKOR1, HCN4, ZNF765, TTC22, KLK3, IFT140, NAA25, TRAF7, TIAL1, FCGBP, CPSF1, TFIP11, NBR1, KAT6B, REXO1, TICRR, NUBP2, LRWD1, TNFRSF8, TMEM139, RANBP17, RFX1, RERE, TRPM7, WIZ, ZNF782, IPO8, ARHGDIG, PLXNA2, KDM6B, RBMS1, TANC1, SETD6, ECT2L, NAV3, MVP, HUWE1, POLR1F, BIRC6, EHMT2, FOXD2, TTN, POLR2B, CAMK2G, CDKL5, DVL1, AGBL2, ACSM1, CACNA1G, DISP1, PAPPA, ZNF844, ZNF256, POMT2, ZNF346, LAMA1, BDP1, PHF21B, DCAF15, HFE, SNF8, RLF, GPR150, ATXN1, CABP4, SLIT1, DCAF4, ABCD3, ALK, CTSZ, ANKRD28, AP2M1, ZNF418, MBD3, PRKDC, STAMBP, MYO1E, ITPRID2, RBBP6, SLC9A2, RNF123, SCAF11, ABCA2, ZNF655, CCDC34, ANKRD13B, DHX34, SKIL, ARPC1B, RPS6, TFRC, FNDC7, ZBTB11, TXLNA, LLGL2, POPDC3, TDRD15, SLC25A41, AQP8, TBC1D22B, RNF144A, SMC1A, DNAH11, SMC3, SAP130, MGA, OR5K2, BRCA2, ACADL, ZNF600, GATA5, COL5A3, CDKN1C, EYA1, ADCY8, RIPOR3, LONP1, MCOLN2, PCDHAC1, BARHL2, EFCAB12, PEG3, TPRG1, SLC49A4, UBAP2L, DYNC1H1, GIGYF2, SLC6A19, CHD1, SFR1, FZD8, SARDH, PAX8, CNOT12, CASP10, ZBED4, PRR12, MED12, ADHFE1, PI4K2B, SUPT16H, SND1, MPL, CTCF, NIPBL, SETBP1, GIGYF1, DLG2, LCA5, CHD4, TRIM47, OR4X1, HUS1, ABCF1, IGSF6, CLK3, AURKA, KRT27, RPRD1A, MEIS2, MAEL, ACTL6A, U2AF1, TCF12, RNF208, EIF3A, POLR2A, TMEM260, ATP13A4, DCAF12L2, JOSD1, PRRC2B, ETV3, ARID1A, RAB24, KAZN, ULK3, MEX3C, EP400, SNX32, COL2A1, TMED5, IGFBP6, KIDINS220, PITRM1, WDR26, ADNP, TBXAS1, MSI1, PREP, PSMC3, C8B, ABCA1, USH1C, FBN2, HK2, TPP1, KRT71, ZBTB47, KIAA1143, SLC26A6, NOL11, LRTM2, SEMA4F, FBXO8, KCNK3, PYGM, CTNND1, CYP27C1, CDH11, PLK4, MVD, USP9X, ANGPTL7, G6PC3, SMC6, BRD10, TGFBR1, NUP98, ANKRD44, PRKCI, KDM4C, SNAPC5, ZMYND8, ZMYND11, SPATA13, EPB41L5, KIF7, OFD1, BLM, PPP1R21, EGF, WDFY3, HIVEP1, H6PD, SLC5A9, NEDD4L, EFTUD2, BRSK2, ELAVL3, ANKRD26, YTHDF1, LAMB1, SRPRB, MYH3, SLC7A14, MKNK1, MED13L, LRRIQ1, NEIL1, CREBBP, TMEM63B, HIF3A, EEA1, PBX1, FCGRT, TMEM205, ACLY, EDIL3, ZNF732, NCOR1, SIGIRR, UNC13A, KDM5C, PTPRU, MOB1B, IPO9, RNF39, SAMD4B, PANX1, STAG2, E2F8, NUTM1, ESS2, LZTR1, GAD2, DBN1, PUF60, POLM, TEX2, ATF7IP, PIK3CA, CFAP251, SGSM2, URB1, ZZEF1, TUT7, SERPINA1, MIDN, PDE6B, DENND1A, UTF1, PLEKHM2, PPP2R5D, MIB1, CACNA1D, CASP4, BHLHE40, GRHL3, SNIP1, H2AC15, SLC22A2, H3-3A, HIC2, WDR46, LRRC73, IKZF1, PIEZO2, TACC2, PNPLA2, SLC2A9, CYSLTR2, F7, PLD2, SOX5, TRMT44, SPATA20, EIF4A2, SOX18, LIN7C, MCF2L, HSPA1L, MCM5, KRT36, ZC2HC1B, LPP, LRFN3, BAHD1, ACO1, AMER2, HEG1, U2AF2, NFRKB, DNAH5, AKAP8L, ZNF397, CTU2, PTCH1, MCU, PPM1J, IGF2R, ABCC6, TXNRD2, PRICKLE1, REEP3, TANC2, PRTG, CDHR3, ZNF77, MAX, LAS1L, PLD3, ZNF319, PPP2R1A, MUC17, OR6C75, INTS1, RAPGEF3, SGTB, SMAD4, PADI1, TMEM37, SREK1, BSN, MUC4, WDR47, PLXNB2, PTPRB, TRPM8, CAMTA1, XPR1, DOCK1, WDR5, E2F6, TLR6, FBXO32, RBM10, SWAP70, CDH2, SNRPB, CSMD1, CAMSAP2, KMT2D, ZC3H11A, PRDM16, TACR1, RGS3, BCS1L, ZNF425, PGM2, YPEL5, JADE1, MACF1, MIPOL1, SNAI1, GRM7, NONO, IGSF9B, KCNMA1, SH3BP1, SOCS5, GALNT18, CACNA1H, RNF213, PKHD1L1, ATXN7L3, RMDN2, TUBB4A, ACTB, CPNE7, LRATD1, MMP9, NBEAL2, TRIM27, INSRR, SYTL2, KRTAP13-3, CACNA1E, ADGRA3, CFAP46, TAF5L, SP3, OR5T1, MYO9A, SBNO2, ANKRD17, HOXC4, UBE2S, CCNF, CMYA5, SRPK1, ZFHX4, FAM3C, HSPA2, SLC5A8, SPECC1L, CDHR5, TAS2R41, THBS2, FGFR3, AP5Z1, SPG11, APOL4, NACAD, ARF4, XTBD1, MGAT5, PGD, DGCR8, ASTN2, ADARB2, SLC25A23, RYR1, CCDC106, CTNNA1, ZC3H7B, PER1, FZD9, TRIM15, RPL5, DACT1, INPP4A, PTPN7, FMOD, ABL2, SF3B4, H2AC1, CUL7, DMRT1, SLC4A4, IFNA5, PKN1, TRPC4AP, NRF1, ZC4H2, FSIP2, TRPM5, IRF6, ADAMTS4, OTOA, FLNB, USP24, ZBED3, RALGAPA1, NEB, BRPF1, PLA2G3, MAF, CBL, ATP6V1A, ZNF460, RAD51, CHIT1, RPS2, EMILIN2, FOXR1, SPG7, SKIC3, GPR146, CACNB1, TMCC2, GLI2, PYCR2, AK3, RNF111, SIN3A, FBXO11, TKFC, TMEM132D, PTPRF, WDR62, CORIN, FMNL3, CSNK2B, KNDC1, HHLA1, BCL9L, PRRC2C, ESYT1, NUDT7, FAT1, ABCC12, MARK2, RFC5, UBL3, ARHGAP24, TM9SF3, PDZD7, CDKN2AIP, IRGC, SMC5, COL4A2, SEC16A, GNB2, LMLN, ZC3H18, SIRPG, PATJ, ACOT12, RAB31, SOS2, IWS1, EPHB3, SOS1, ZNF106, NLRP10, DOC2A, MYO15A, TCOF1, R3HCC1L, PPP6C, CLRN2, BOP1, UTRN, ATOSB, HDAC7, DYNC2LI1, SYNE1, ECM2, SATB2, ZMYM4, MECOM, FBL, TSHZ3, TEK, ZNF608, FBXO43, CAD, VEZF1, UBN2, TDRD12, IMPG1, SCAF4, FBXL3, TAS2R19, AGFG2, LTA, MYCBPAP, ASAP1, BCOR, IL22RA1, CCDC88A, VAT1, DHX58, CELSR1, PIGO, EPHB4, COL11A1, VWA3B, HNRNPK, ULK1, RAPGEF1, FAM131A, TSPAN33, HDAC9, SPATA31D1, RBX1, H4C3, EXT2, RPL12, BRIP1, CASS4, SPHKAP, FAM114A2, FOXP1, THBS3, DNAJC10, RPRD2, SLC6A2, TNKS, CEP126, MEN1, GCN1, MCOLN1, SNX1, ZNF365, SFTPA2, SSBP3, THAP3, CHD7, SNX13, ZNF469, KMT2A, PRR14L, TRIM7, TAPBP, TLR5, SERPINA12, FIBP, CERS6, C1RL, ZFYVE26, TGFBR2, DAPK3, COX7A2L, ITGB4, SIKE1, HDAC8, OBSCN, PLEC, ZNF175, ZNF503, ATG2A, ATP4A, KIAA1549L, C5, CABIN1, ACTR8, REG4, TSPAN15, THSD7A, DENND4C, LRRC49, TTC6, POFUT2, BCAR3, COL17A1, FRY, SMARCB1, NEK7, POLE, CAPG, KPNA1, ANKRD11, ASPDH, TAF4, OSGEPL1, CRISPLD2, SOX11, CARMIL2, PCDHA1, DAXX, CHD3, GCKR, PIK3R6, INVS, TIGD1, KIF21A, DCHS1, FANCD2, SCAMP2, IGFN1, MAB21L2, PPFIA3, WDR90, SLC18A1, GPRIN2, ACAP3, DSC2, CDV3, ALMS1, RESF1, SSH1, CNGB1, DISP3, GOT2, ANXA10, INPPL1, BAZ1B, THADA, KIF5B, H1-5, UPB1, YY1, PC, CILP2, HPSE, MDN1, CLTC, GRIN2A, YBX1, SUGP2, SLC25A35, ABCA13, VAMP7, TET3, CCDC88C, SIRPA
Column: media-1.xlsx-ST6-Supplemental_Table_6_Denovolyzer_enrichment_results_by_gene_in_the_full_cohort_and_by_syndromic_status

Paper: PMC11908282 (part 1 of 2)
